Paper: PMC5095058
Source: Rummagene, which extracts columns of genes from supplementary tables. Genes are given as human symbols even where the study used another organism, and not in the table's order.

Column: oncotarget-07-37054.nxml--Gene
Caption: exome next-generation sequencing on each SCO case, using matched DNA as control. Sequencing revealed 4**3**  Mutations identified by whole exome sequencing of spindle cell oncocytoma casesNAV1TCEB3ADD2C2orf16FZD7SH3BP4STAT4ZNF717FAT1FAT4ANKHASCC3EXOC2GPR115GTPBP2PIK3CGSND1TRPV5AGO2C8orf76TRPM6CALHM1CBLHRASIPO7MEN1OR1S2XRRA1CCER1ITGA7TAOK3CCNKKLHDC1LTB4RRIN3CHD2DENND4ALTKTYRO3SBK1CD300AFMNL1
Genes (42): ADD2 ADGRF4 AGO2 ANKH ASCC3 C8orf76 CALHM1 CBL CCER1 CCNK CD300A CHD2 DENND4A ELOA EXOC2 FAT1 FAT4 FMNL1 FZD7 GTPBP2 HRAS IPO7 ITGA7 KLHDC1 LTB4R LTK MEN1 NAV1 OR1S2 PIK3CG RIN3 SBK1 SH3BP4 SND1 SPATA31H1 STAT4 TAOK3 TRPM6 TRPV5 TYRO3 XRRA1 ZNF717
